Paper: PMC12855093
Gene lists read by software from the paper's tables and supplementary files (Rummagene). Names were converted to human gene symbols, whatever the organism studied; row order is not kept.

Column: Table_1.XLSX-GSE58831-Gene_List-Unnamed_0
Genes (400): ABHD15 ABHD17B ABRA ACY3 ADA ADAM32 AEBP1 AFF3 AGL AKAP12 ANXA6 APOLD1 ARHGAP27 ARHGAP45 ARHGEF7 ARPP21 ATP8B2 AURKB BACH2 BAHCC1 BCAS4 BCL11A BCL7A BCR BEND5 BLK BLNK BNIP3 BROX C12orf75 CABLES2 CALHM2 CAPG CAPN3 CAPSL CARD11 CARHSP1 CASP7 CCDC107 CCDC81 CCN2 CCND3 CCNQ CD19 CD200 CD22 CD24 CD48 CD53 CD72 CD79A CD9 CD96 CD99 CDC25B CDCA8 CDK2AP2 CDK9 CDKN2D CENPA CEP55 CHST15 CKMT2 CLEC2D CLPTM1L CMTM7 CMTM8 COBL COL18A1 COL5A1 CORO1A CORO2B CORO6 CPNE2 CRACD CRADD CRELD2 CRMP1 CSGALNACT1 CSH1 CTH CXCL8 CXCR4 CYBC1 CYFIP2 CYGB CYP7B1 DCK DDHD2 DDR1 DEPP1 DGKA DGKD DMAP1 DNTT DOK3 DSTYK DTNBP1 DTX1 DUSP26 DYNLT2B DYRK3 E2F2 E2F7 EBF1 EDEM1 EIF2AK3 EIPR1 ELFN2 ELK3 ELL3 ERGIC1 ETS1 EZH2 FAAH FAM111A FAM111B FAM241A FAM53B FCMR FCRL1 FCRL2 FHIT FOXO1 FOXO3 FOXO6 FYN FZD7 GAB1 GAPDH GAS7 GATA2 GCSAM GH1 GINS2 GLRX GNG7 GPR132 GPR176 GPR18 GPS1 GPS2 GPSM1 GRAMD1B GRAP GRK2 HDAC1 HHIP HJURP HLA-B HLA-DMB HLA-DOA HLA-F HMCES HMGB1 HMGN2 HMHB1 HNRNPLL HPS4 HRK HS3ST3B1 ICOSLG ID3 IDH3A IFNLR1 IGLL1 IL16 IL17RA IL7R ING1 IRF4 IRX1 ISG20 ITGAV ITPR3 JADE2 KAZALD1 KCNA5 KDM4C KIF11 KIF13A KIF18B KIF22 KIF4A KIFC1 KNL1 LAPTM4B LAPTM5 LAT2 LCK LCN10 LCN6 LEF1 LHPP LIG4 LILRA4 LMF1 LMNB1 LRIG1 LTB LY9 MAD2L2 MAGED4 MALT1 MDM2 MDM4 MED12L MEF2A MEF2C MEF2D MGAT5 MILR1 MLXIP MME MPRIP MS4A1 MTF2 MXD3 MYL6B MYLK MZB1 NAA10 NAV1 NCAPD2 NFYA NIBAN3 NLRC5 NPY NREP NRF1 NRM NRN1 NUSAP1 OR7A5 P2RY14 PACSIN1 PAG1 PALD1 PAQR4 PAX5 PHF11 PI4KA PIK3AP1 PIK3C2B PIK3CB PIK3CD PIK3CG PIMREG PIP4K2C PKMYT1 PLBD2 PLCG2 PLD4 PLEKHO1 PLIN3 PLK2 PLXNB2 PNPLA7 PPM1J PPP1CA PPP1R14B PPP1R18 PPP2R2C PPP3CC PRCD PRDM11 PRKCE PRKD2 PRORP PRR5L PRSS2 PSMB10 PSMB8 PSMB9 PSTPIP2 PTPRCAP PTPRD PTPRE PTTG1 PVRIG PXDN QRSL1 RAB15 RAG1 RAG2 RALY RASD1 RASGRP1 RASGRP2 RCSD1 RETREG1 RFTN1 RHBDF2 RIMS3 RNFT2 RRM2 RUBCNL S1PR4 SASH3 SBF1 SCMH1 SCML2 SCN3A SDHA SDK2 SELENOO SGSM3 SH2D3C SH2D4B SH3KBP1 SH3RF3 SH3TC1 SIVA1 SLC16A14 SLC23A1 SLC25A37 SLC27A3 SLC35D1 SMAD1 SMARCD2 SMC4 SMIM3 SNTB1 SOCS2 SPANXA1 SPANXB1 SPIB SPON1 SPRING1 SPTBN1 SRSF3 SSBP2 SSH2 ST6GALNAC4 STAG3 STAM STAP1 STK32B STXBP5 SUSD3 SYNE3 SYNM TACC3 TAL1 TANC2 TAPBPL TAPT1 TBC1D10C TBCD TCF19 TCF3 TCF4 TCL1B TEDC1 TERF2 TERT THBS2 TIFA TIFAB TIMM10B TK1 TLE1 TLE4 TLR7 TMED6 TMEM131L TMEM187 TMEM200A TMEM243 TMEM263 TMEM39B TMPO TOP2B TP53INP1 TRMT5 TRPC5OS TRPM2 TSPAN14 TTC21A TTC7A UBASH3B UBE2A UBE2I UBE2J1 UHRF1 UMODL1 VAT1L VPREB1 VPREB3 VPS26B VSIG10 WFS1 XPNPEP2 ZAP70 ZC3H12D ZCCHC7 ZHX2 ZNF22 ZNF546 ZNF608

Column: Table_1.XLSX-GSE30029-Gene_List-Unnamed_0
Genes (591): AASDH ABCC5 ABHD16A ABHD17C ABHD6 ABI3 ACACB ACKR3 ACSL5 ACSS2 ADAM15 ADCK2 ADD3 ADGRA3 ADISSP ADPRHL1 AGA AIF1L AKAP5 AKAP7 AKAP8L ALDH16A1 ALG9 ALS2CL AMER2 AMHR2 ANKRD13A ANKRD27 ANKRD6 ANXA6 AP1B1 AP3M2 APOC2 APOL3 ARF4 ARHGAP17 ARHGAP25 ARHGAP27 ARHGAP45 ARID5A ARK2C ARL5B ARL6IP5 ARMC8 ASIC1 ATP11C ATP23 ATP6V0E2 ATP8B2 ATPAF1 B2M BANF2 BAX BCAS4 BCOR BIN1 BLVRA BMF BOD1 BRD3 BRIX1 BSG BTN2A1 BTN3A3 C17orf58 C19orf12 C1orf53 C2CD5 CACNB4 CALCOCO1 CALHM2 CALHM6 CALM3 CAPG CARS2 CASP3 CASP9 CAT CCDC25 CCM2 CCNQ CD200 CD248 CD52 CD72 CD74 CD82 CDC26 CDH5 CDK10 CDKN2A CEACAM1 CEBPA CEL CENPB CEP170 CERS2 CHST10 CHST15 CHST7 CIITA CLASP2 CLEC2B CLIP4 CLPTM1L CMKLR1 CMTM7 CMTM8 CNDP2 CNNM2 CNTNAP1 COBLL1 CORO2A CORO6 CPAP CPNE3 CSF3R CSNK2A1 CTDSP2 CTH CTIF CUX1 CYP2U1 CYRIB CYTIP DAGLA DAP3 DCAF6 DEGS1 DGCR8 DHX58 DHX9 DNAH1 DNAJB6 DNTT DPY19L2 DRAP1 DUS2 DUSP10 DUSP23 DVL2 E2F3 EFCAB14 EFR3A EIF3J EIF4E3 ELAPOR2 ELP2 EMC4 EMID1 EPOR ESAM ESS2 F2RL1 FAM111A FAM24B FAM89B FARSA FBLN2 FBXL20 FBXO21 FBXO7 FGD2 FGFR3 FLNB FLVCR2 FMO4 FOXO1 FOXO4 FTO FURIN FUT4 GALC GALT GATA1 GATA2 GBP2 GBP4 GET4 GFI1B GFOD1 GGA2 GH2 GIMAP1 GIMAP2 GIMAP6 GIMAP7 GIMAP8 GJC2 GNG5 GNPDA1 GP5 GPAA1 GPD1L GPIHBP1 GPR162 GRAMD1A GRAMD4 GRAP GREB1 GRK5 GSDMD GSE1 GSX1 GTF2B GTF3C5 H2AZ2 HACD1 HAGHL HAND2 HBZ HDAC6 HFE HLA-B HLA-DMA HLA-DMB HLA-DOA HLA-DPA1 HLA-DPB1 HLA-DQA1 HLA-DQB1 HLA-DRA HLA-DRB4 HLA-E HLA-F HLTF HMG20B HMGB3 HNRNPAB HNRNPL HPCAL1 HSH2D HSP90B1 IFI16 IFI35 IFI44 IFI44L IFITM2 IFITM3 IFT27 IFT43 IGFBP7 IL12RB1 IL15 IL2RA IL36B IL6R IL9R ILF2 ING2 INKA1 INO80C INPP5B INTS12 IRF2BP2 IRF7 IRF8 IRX3 IRX5 ISG20 ITGAE IVD JADE1 JARID2 JCHAIN JTB KCNH2 KCNK12 KCTD20 KDM2B KDM4A KDM5B KIF16B KIF1B KISS1 KLHL15 KLHL22 KLHL29 KMO KYAT1 LAMC2 LAMC3 LAMTOR5 LEMD3 LILRA3 LNPK LONRF1 LPAR6 LPCAT1 LRCH1 LRRC28 LTA4H LTC4S LTK LTO1 LY6E LYSMD2 MALT1 MAN1C1 MAP4K4 MAP7D1 MAPK6 MAPRE1 MB MCMBP MED12L MED25 MEX3B MINK1 MIPEP MIPOL1 MLKL MMP28 MOSMO MPHOSPH9 MPP1 MS4A10 MTFR1 MTMR11 MTMR14 MTO1 MTOR MX1 MYCN MYO5C MYO7B N4BP1 NAV1 NCALD NCK2 NCKIPSD NCR3LG1 NDUFAF6 NFIL3 NFKB1 NHERF1 NLRP1 NMNAT3 NR2C1 NR3C1 NSMCE4A NT5M NUCB2 NUP98 OAS1 OAS2 OAS3 OPRL1 OR1L1 OR1M1 OR5AC2 P2RX1 P2RY13 PA2G4 PACSIN1 PADI4 PAG1 PAOX PAQR3 PARP14 PARP2 PARP9 PCDHGB3 PDLIM5 PDXK PDZD8 PHC2 PHF11 PHLDA1 PIGS PIK3AP1 PIK3CB PIK3R5 PIMREG PINK1 PISD PLEKHB1 PLEKHO1 PLIN2 PLPP3 PLXNB1 PMEPA1 POLDIP3 POLR2A POLR2G POU2F2 PPARA PPM1H PPP1R3E PPP2R5D PPP3CC PPP3R1 PRKAA1 PRKCB PRRT3 PSMB10 PSMB8 PSMB9 PSMD1 PSMD2 PSMD6 PSME2 PSRC1 PSTPIP2 PTBP2 PTGIR PTOV1 PTP4A3 PTPN7 PTPRCAP PTPRM PTPRO PXN RAB29 RAB34 RAB39B RAE1 RASAL2 RASL10A RBM12 RCSD1 REEP5 RETREG1 REV1 REXO4 RFC1 RFX2 RGS10 RGS6 RHBDF2 RIPOR1 RIPOR2 RMDN3 RNASE12 RNASET2 RNF144A RNF149 RNF19B RNF24 RNF34 RNF5 RNMT ROBO3 RPAIN RPS26 RPS27A RPS27L RRAGA RRAS RSBN1L S1PR4 SAP30BP SBF2 SCRN1 SERPINE1 SF3A2 SF3B4 SH2D1A SH3PXD2A SH3RF3 SH3TC1 SIAH1 SLC10A3 SLC12A6 SLC13A5 SLC14A1 SLC16A9 SLC18B1 SLC25A15 SLC25A22 SLC26A11 SLC2A6 SLC2A8 SLC35B2 SLC37A3 SLC38A1 SLC39A4 SLC39A8 SLC40A1 SLC9A1 SMAP2 SMARCC2 SMOC1 SNRPC SNX2 SNX29 SORBS3 SP110 SP7 SPRTN SPTSSB SQOR SRP19 SSBP3 STAM STAU2 STIM2 STIP1 STRN STX2 SUCLG2 SUN2 SURF4 SVBP SYNE3 TAS2R38 TBCCD1 TBL1X TCF4 TDRD7 TESC TFB2M TFIP11 TFRC TGFBI TGFBR2 TGIF1 THAP3 THEMIS2 THYN1 TIFA TIMM23 TIMM29 TIPE1 TLR10 TM4SF1 TMEM140 TMEM156 TMEM268 TMEM71 TMPRSS9 TNFRSF1B TNFSF8 TNKS2 TNNT1 TOP2B TP53 TP53BP2 TP53RK TPRA1 TRIB3 TRIM29 TRPC3 TSPAN12 TSPAN33 TSPAN4 TTC9B TTYH2 TWIST1 TXNDC15 TYSND1 UBAC2 UBASH3B UBE2K UBR1 UBTF UCN3 UIMC1 UNC119 USP22 VIPR1 VPS37B WDFY1 WDR45B WDR48 WDR54 WDR91 WDTC1 WFS1 WNT3 XPA ZBED4 ZDHHC8 ZFHX2 ZFP90 ZFPM1 ZMYM6 ZMYND10 ZNF232 ZNF350 ZNF362 ZNF408 ZNF467 ZNF473 ZNF511 ZNF597 ZNF608 ZNF821 ZNF839 ZPR1 ZSCAN1
